Paper: PMC13791179
Source: Rummagene, which extracts columns of genes from supplementary tables. Genes are given as human symbols even where the study used another organism, and not in the table's order.

Column: v1.xml-Table_1-Target_Name
Genes (22): CCL5, CCR5, CRP, IL10, IL15, IL17A, IL18, IL1A, IL1B, IL2RA, IL4, IL6R, MMP1, NLRP3, PTPN22, S100A12, SAA1, STAT4, TGFB1, TLR4, TRAF1, VEGFA

Column: v1.xml-Table_1-Target_Name_1
Genes (23): CCL2, CD247, CD40, CTLA4, CXCL8, FAS, FCGR2A, HLA-DQB1, HLA-DRB1, IFNG, IL1R1, IL1RN, IL23R, IL2RB, IL6, IL6ST, LTA, S100A9, SYK, TNF, TNFRSF1A, TNFRSF1B, VCAM1
